Paper: PMC5617414
Source: Rummagene, which extracts columns of genes from supplementary tables. Genes are given as human symbols even where the study used another organism, and not in the table's order.

Column: oncotarget-08-61163-s013.xls-Лист1-Supplemental_Table_2_-_The_comparison_of_gene_expression_levels_obtained_by_gene_expression_microarrays_and_qRT-PCR; oncotarget-08-61163-s013.xls-Лист1-Unnamed_8
Caption: expression data generated by microarrays were validated using qRT-PCR analysis of 6 unlinked genes (**Supplementary Table 9**)
Genes (7): EPCAM, LOXL2, DCN, FN1, CDH1, VEGFA, CDH11

Column: oncotarget-08-61163-s013.xls-VEGFA_LOXL2_чипы-Supplemental_Table_2_-_The_comparison_of_gene_expression_levels_obtained_by_gene_expression_microarrays_and_qRT-PCR
Caption: expression data generated by microarrays were validated using qRT-PCR analysis of 6 unlinked genes (**Supplementary Table 9**)
Genes (10): DCN, CDH1, LOXL2, EPCAM, CERS2, FN1, VEGFA, NAT1, ITGB5, UBE2S

Column: oncotarget-08-61163-s013.xls-VEGFA_LOXL2_чипы-NAT1
Caption: expression data generated by microarrays were validated using qRT-PCR analysis of 6 unlinked genes (**Supplementary Table 9**)
Genes (6): NAT1, UBE2S, ALCAM, ITGB5, DAND5, TXN2

Column: oncotarget-08-61163-s013.xls-Итог-Supplemental_Table_2_-_The_comparison_of_gene_expression_levels_obtained_by_gene_expression_microarrays_and_qRT-PCR; oncotarget-08-61163-s013.xls-Итог_с_праймерами-Supplemental_Table_2_-_The_comparison_of_gene_expression_levels_obtained_by_gene_expression_microarrays_and_qRT-PCR
Caption: expression data generated by microarrays were validated using qRT-PCR analysis of 6 unlinked genes (**Supplementary Table 9**)
Genes (9): CERS2, NAT1, ITGB5, DCN, EPCAM, UBE2S, VEGFA, CDH1, LOXL2

Column: oncotarget-08-61163-s013.xls-Итог_без_4-х_послед_генов-Supplementary_Table_9_The_comparison_of_gene_expression_levels_obtained_by_gene_expression_microarrays_and_qRT-PCR
Caption: expression data generated by microarrays were validated using qRT-PCR analysis of 6 unlinked genes (**Supplementary Table 9**)
Genes (5): LOXL2, NAT1, CERS2, ITGB5, UBE2S

Column: oncotarget-08-61163-s008.xls-CIMminer_input-Unnamed_0; oncotarget-08-61163-s008.xls-Sol-Unnamed_0; oncotarget-08-61163-s008.xls-туб-Unnamed_0; oncotarget-08-61163-s008.xls-alv-Unnamed_0; oncotarget-08-61163-s008.xls-trab-Unnamed_0; and 2 more
Caption: The list of genes whose expression was at an p<0.05 (FDR) is shown in **Supplementary Table 3**
Genes (54): MTURN, CRCT1, COL10A1, COL6A3, NUDT6, STAC2, FAP, ECRG4, BRI3BP, ISM1, FN1, COL3A1, KIT, CYP2U1, FAM3D, NFIX, MMP13, AK5, INHBA, PINLYP, SLC12A2, FHIP1A, LUM, ASPN, EGLN3, NAT1, SFRP4, PKDREJ, S100A7, HMGB3, EPHB1, CRLF3, IRX1, COL12A1, FGF2, STAT5A, PI15, C1QTNF3, NCMAP, COL5A2, MRPL10, MT1G, BGN, CTHRC1, ARHGEF10L, SFRP1, COL1A2, CYYR1, PACS2, RBM6, VCAN, SAMD5, COL1A1, LMCD1

Column: oncotarget-08-61163-s008.xls-CIMminer_input-Unnamed_6
Caption: The list of genes whose expression was at an p<0.05 (FDR) is shown in **Supplementary Table 3**
Genes (17): IRX1, FGF2, COL5A2, NCMAP, COL1A1, COL3A1, S100A7, PINLYP, KIT, BGN, FN1, COL10A1, SFRP4, HMGB3, ECRG4, PKDREJ, ISM1

Column: oncotarget-08-61163-s008.xls-CIMminer_input-Unnamed_8
Caption: The list of genes whose expression was at an p<0.05 (FDR) is shown in **Supplementary Table 3**
Genes (40): COL12A1, COL10A1, COL1A1, ECRG4, NCMAP, FAP, VCAN, EPHB1, MTURN, CTHRC1, COL6A3, COL3A1, COL1A2, LUM, LMCD1, BGN, FN1, PACS2, MRPL10, HMGB3, ISM1, SAMD5, ASPN, CRLF3, STAT5A, SFRP4, SFRP1, EGLN3, FHIP1A, ARHGEF10L, IRX1, INHBA, NUDT6, KIT, S100A7, C1QTNF3, MMP13, COL5A2, SLC12A2, CRCT1

Column: oncotarget-08-61163.nxml--Gene_symbol
Caption: Table **2**  Genes up- and down-regulated only in trabecular structures and discrete groups of tumor cellsTrabecular structuresUpregulated genesPKDREJDiscrete groups of tumor cellsMAMDC2ADAMTS12CD248C1QTNF3CRCT1EMCNAPOBRMMP13GPR4CYP46A1SCARNA1CEACAM21TIMP2Downregulated genesCCDC117DAZAP1SLC12A2RNASEH2BFUT8SVIPSMIM7HINT3FGD6IL20RARALGAPA1TIPARPMRPL10PACS2EHFMTURNGFM2GPR160KIF1B
Genes (32): TIMP2, RALGAPA1, APOBR, SVIP, CCDC117, HINT3, SMIM7, TIPARP, ADAMTS12, PKDREJ, MAMDC2, IL20RA, MTURN, RNASEH2B, CD248, SLC12A2, MMP13, FGD6, CRCT1, EMCN, KIF1B, GFM2, MRPL10, FUT8, EHF, GPR4, DAZAP1, GPR160, PACS2, CYP46A1, C1QTNF3, CEACAM21
